Source: Rummagene, which extracts columns of genes from supplementary tables. Genes are given as human symbols even where the study used another organism, and not in the table's order.

Genes (5): ATP13A1, ATP13A2, ATP13A3, ATP13A4, ATP13A5
Column: FSB2-40-e72383-s002.docx-1-Transporter

Paper: PMC13660768
